Source: Rummagene, which extracts columns of genes from supplementary tables. Genes are given as human symbols even where the study used another organism, and not in the table's order.

Genes (2123): EIF3C, HNRNPU, PROSER1, CDK3, ZCCHC8, DNMT3A, CLK1, CPD, ARHGAP45, SRPK1, PSMF1, CHTF18, VSIR, RPS3, GAPVD1, PRIMPOL, SAMHD1, AATF, MIER1, BUD13, CEP76, DOCK2, APBB1IP, MSANTD4, LRWD1, AIF1, HNRNPC, MED1, TP53BP1, TFAM, DNM1L, EPS15, SPTBN1, BORCS6, NUCB1, EPB41L2, AKAP8, BCKDK, EPB41L3, CLMN, BET1L, PICALM, UCKL1, GSDMD, TAF1, KIF23, NSD3, PTAFR, DDX21, GATAD2A, ARHGAP9, EFTUD2, BRAP, ELF4, TMCC1, GFI1, PPP4R2, IRAK3, SNAP23, RFX7, NCOA5, CENPB, TIMELESS, FKBP3, NFATC2IP, EEF1B2, EIF5, SEPTIN2, EIPR1, IKZF1, TRERF1, CCNB2, TASOR2, TBC1D25, NCBP1, TFIP11, EIF3J, DENR, MYL12B, ZBTB40, MCRS1, SUDS3, ZMYM3, SKP2, OGFR, FAAP100, VCPIP1, SUGP1, PCM1, STRBP, NCOR2, SYTL1, XRCC4, RBMX, HSPA1B, PAPOLG, RBM4, ZBTB17, MAPK1, RPS27, SETD1A, PRKACA, EIF4H, ELAC2, PPP1R7, MED26, ARHGEF7, SAP130, RTF1, UBA2, CDK17, ZZZ3, RBBP6, HOMER3, TRIP12, DCAF8, NAA10, CCSAP, FYB1, CSTF2, FBL, KAT7, NRDC, LIG1, MAML3, DPYSL3, NAGK, KDM3B, MAP2K3, TRIP10, RBM6, RBM5, DGKZ, WAPL, RAF1, ACAP2, MEAF6, TRIP6, C1orf52, MTCL2, STT3B, NUCKS1, MCM6, DDX23, EEF2, PWWP2A, LIG3, SURF6, MEPCE, PBXIP1, MARK2, TAF6L, ZNF106, IRF2BP1, NHSL2, PPP1CB, PALM2AKAP2, SAP30BP, ZNF638, PPM1G, SETX, THOC1, DPPA4, RBM12B, BAIAP2, SH2D3C, MAPRE1, CD33, NUP153, ESYT2, GAB2, NR2C2, ARHGDIB, TALDO1, NPM1, HMG20A, NUCLEOLIN, RAD21, VDAC1, ZNF22, PHC2, ZC3H14, RABEP1, MAP2K1, MOB1B, RRP36, MIOS, SMARCD2, MYCN, PHIP, CCDC82, KMT2D, KLF16, PSPC1, TMOD3, DDX10, ZBTB21, ZNF687, ANKRD54, KDM1B, NARF, RPL17, IFT38, DIS3L2, RBM14, BOP1, RPRD1B, COPE, GOLGB1, INO80B, NACA, MAP2K4, KLF3, PEA15, UTP18, NSMCE2, RCC1, INPP5D, PPP1R3D, RBM33, PRPSAP1, WIPF1, MYSM1, GSS, AVEN, LEMD2, SRSF2, CANX, AKT2, RPS6KC1, DNAJC9, PLEKHA2, NSUN2, ILF3, TNIP1, SF3A1, UBR4, PRPF6, HMBOX1, ZNF185, YBX3, EPN1, GP1BB, LSM12, PCIF1, TLK1, SUPT6H, STK11, YTHDC1, CLASP2, GPBP1, CEP68, FAM174C, MTMR3, SRSF11, GNL1, RBBP8, BLNK, NRF1, CASC3, SEC62, EZH2, HP1BP3, RALY, DNAJC2, STBD1, UNC13D, HMGA1, THEMIS2, PHF8, DOK3, LMNB2, OGA, NECTIN1, RAB11FIP1, FLII, BIN2, INF2, PAXBP1, USP5, PHACTR2, FTO, IRAG2, PHF14, MSH6, UHRF1, EVL, STK38, SNX3, RBM12, RAPGEF1, RBM15, NOB1, VPS13C, DNAJC5, CHRAC1, USP9X, PBRM1, TBC1D10C, RIPK3, DDX24, DCTN2, PSIP1, DAG1, FES, CSTF2T, CHD4, RPL23A, MYO5A, DYNC1I2, RFC1, RPRD2, MDN1, NCK1, AAAS, STK39, ARHGAP4, DENND4B, STX4, ZBTB1, UBXN7, NBEAL2, CHCHD3, GPATCH8, M6PR, UBE2J1, MPHOSPH8, TOR1AIP1, GIGYF1, AHCTF1, TPI1, USP42, WDR20, MED24, EEF1D, SDE2, EMD, CLNS1A, MKI67, NFIX, HEMGN, CBLL1, SRP72, PRKCI, ZBTB7A, DNTTIP2, CCDC43, SEPTIN9, CSNK1G2, COPB2, NXF1, RNF20, TFEB, TSG101, SMC5, RB1, MYL6, BCL11A, ZFP91, BAZ2B, CUX1, UVRAG, ZMYND11, SAP30, CLIC1, PPIP5K1, GPR101, NAV3, CAD, ZDHHC5, PDIA6, STK10, RHBDF2, FBXO6, RREB1, MAP3K6, EML3, DSN1, BAZ1B, CD99, METTL16, TERF2IP, USP36, STX7, PPIG, EDC4, SIRT1, BZW1, WDR26, ASMTL, RBM26, ARHGAP12, PTPN2, IRF2BP2, MAP3K20, ANXA1, PPP1R18, DDX51, IFIH1, STRN3, KDM3A, NSUN4, CEBPZ, DOCK8, PRCC, ITPR1, MTSS2, RAP1GAP2, AP1M1, GBF1, GIGYF2, ESF1, RANBP2, ANKRD17, NUCB2, ANKIB1, OFD1, STK26, TMEM179B, ENO1, MBD1, SEPTIN5, PPP1CA, WASHC2A, ATF7IP, MATK, IPO5, THOC5, HNRNPH1, RNF213, GPI, SRRT, GOLGA3, PUS7, ARFGAP1, RPS6KB1, RPL22L1, MYBBP1A, CNTRL, RASSF2, UTP14A, EIF3B, LATS1, YEATS2, DEF6, FKBP4, OXSR1, UBL7, FAM76B, SNRNP70, LIN52, TTLL12, KCTD12, RGS14, AP2A1, TMEM201, ELF1, CHMP3, SATB1, BRD7, BABAM1, CCM2, SRPRB, ACTR2, PRAG1, PBX2, ATAD2, TSNAX, PDHA1, KPNA4, MAFG, PRPSAP2, THRAP3, TCP1, PUF60, POGZ, DTD1, L3MBTL3, FYTTD1, RPS2, PRR12, NCF2, SETDB1, ANKLE2, ACSS2, ZC3HC1, TBC1D9B, NAA15, RAD54L2, CSTF3, FLI1, YRDC, SSH3, FAM133B, SNX1, OSBPL3, LARP4B, MAK16, ABCF3, SUN2, NUP98, MCPH1, SCFD1, ZNF830, CLUH, SASH1, FOSL2, SCML2, CSNK2B, HCK, USF2, CDK12, OTUD5, TFAP4, NKAP, TLN1, SDAD1, MYCBP2, BUB3, KAT8, DLGAP4, PABPN1, PTPRA, TBC1D2B, POP1, EP400, TFDP1, CAMK2G, TERF2, SMAP2, PAN3, UGP2, CIRSR, RGS12, MAPK14, MCM2, EPC1, MARCKS, ADAM17, TUBB, USP14, PRKACB, LNPEP, MPP1, DAXX, RBM4B, STK11IP, ZNF652, HNRNPL, R3HDM2, BRAT1, LEO1, NAPA, SRSF6, BIN1, TEX2, PEX14, AKAP11, TBCB, IRF3, UNG, CHERP, COG1, PGAM1, CTNNBL1, CIC, SARS2, RPS6KA1, SEPTIN1, UBAP2L, EAF2, DCK, RNF113A, PGM1, NAIP, RAPGEF2, USP16, POLR1F, COIL, ANKS1A, CNOT1, SPECC1, DDI2, CD44, BCL7A, EIF4EBP2, HMGXB4, NIPBL, TAOK1, EHD1, ANLN, RRP1B, SMARCA2, CD34, MEF2A, SAR1A, SVIL, CCAR2, LAT, EIF4ENIF1, SIK3, MEF2C, BET1, PLEK, BAZ1A, KMT2B, CEP57, NCBP3, NCKIPSD, BBX, WIZ, STAT3, SPTAN1, ST13, TBC1D10A, ADD1, SH3BP2, SCAMP3, DENND5A, AP3D1, ZNF148, AKAP1, UBAC1, LIMD1, CYB5B, TBC1D15, EBAG9, NCOA3, NKTR, PRKCD, USP15, MAPKAPK2, SMC3, NRBP1, HSD17B4, MIEF1, PRKAR2B, RAD18, DCAF15, ZFP64, HNRNPA1, ZNF276, BCL2L13, BYSL, KIAA0930, GAPT, CWC25, CEP152, PRRC2B, MTA2, RGS19, TJAP1, RANGAP1, PRPF38B, FUBP1, TOP2A, PIKFYVE, ALKBH5, PROSER2, HSH2D, SEC16A, SNRK, UBE2E3, VPS4B, DFFA, SET, IPCEF1, CHD1L, SRC, XPC, PRPF40A, SLK, CHLSN, PCNP, GMIP, PPP4R3B, FLNB, MAP7D1, ZNF512B, INTS4, KAT5, NUP93, DDX41, SQSTM1, ADISSP, RBM25, STAT5A, LST1, HNRNPM, KDM5A, MEFV, RNF31, SATB2, NUP155, GOLIM4, TMC8, RBM8A, AHDC1, EHMT2, KBTBD11, HSP90B1, STUB1, NUMA1, ZNF800, RFLNB, PPM1H, TARBP2, NDRG1, SH3BP1, NIN, APOBR, RRP12, RPS6KA3, NOC2L, CPSF1, TMPO, MIDEAS, GIT1, ARL3, USP39, ELAVL1, BMS1, UBR7, HECTD1, FOXK1, AFTPH, MACROH2A1, PHC3, TRIR, RUNX2, PSMA3, MAST3, PSMD11, TAF7, RBM15B, SLC9A1, ZBTB34, RBMX2, PPFIBP1, TARDBP, DDX6, HCLS1, PPHLN1, FCHO2, ATF7-NPFF, BLTP1, TENT4B, EIF2AK4, GON4L, CCNK, TESPA1, CRAMP1, PRKAB1, PRKCQ, STXBP5, SENP7, RPL24, ZNF511, AMPD2, CHD8, KAT6A, GPS1, TRAPPC10, TLE3, GTF2I, PARP4, SORBS3, ZNF768, SPN, API5, KLC4, SYK, SRF, EIF2S2, TMEM87A, FAM53C, NOL12, RBM10, PGRMC1, MAP3K2, GPSM3, CLSPN, KLC2, IL1RAP, RPP25, TSC22D4, TAF3, PELP1, SAMD4B, GRAP2, XPO4, KANK2, C1orf35, TLE4, C2CD2L, RFX1, RCC2, NSMCE3, VPS50, CDC25C, PPIL4, G3BP2, CPSF4, HELZ, ARMCX3, SUPT5H, SUV39H1, TNS3, EIF4G3, CENPU, OXR1, AP3B1, AGFG1, ELF2, MCRIP2, PSMA5, MVB12A, SEC61B, BCR, CLIP1, TMBIM1, NFATC2, ADAR, HNRNPUL2, DMTN, IRAK4, PRDM10, TOMM20, ZYX, INTS13, LCP1, PPP1R35, APMAP, CEP43, ZSCAN29, HNRNPUL1, DCP1B, SART1, MAP4K2, CDK7, ZNF622, CAAP1, SKAP2, TBC1D24, STK24, FAM117B, RPS8, MBD2, PCBP1, HDLBP, TTC7A, FNBP4, RPS14, PTPRCAP, CHD1, NONO, DDX46, BCLAF1, KCNAB2, EMSY, CUL4A, RNF169, IKBKB, STAT5B, MAP3K5, KHDC4, ARID3A, TUBGCP3, DBNL, RBM17, PLEKHO1, RFX5, ZNF740, TBC1D22A, PTGES3, AAGAB, NFIC, TRIM28, AKT1S1, RFFL, MECP2, MGMT, USP4, HTT, ETV6, ZNF217, IGF2BP2, ATL2, CMTR1, SNX27, CDK13, DCAF10, PACC1, CLIP2, AFF4, PRKX, LYL1, EIF3G, SP110, DDX17, LUZP1, RAD23A, SNRPD2, NUP160, INTS1, ZFP36L2, SUGP2, ERCC5, TMX1, TNRC18, RETREG3, EP300, CCDC25, ANKRD13D, PDE4DIP, LRRFIP2, PNN, SSBP3, SND1, C1QBP, ITSN2, PTDSS2, GFPT1, ESYT1, NSRP1, PJA2, SPAG7, TNS1, MTRES1, HNRNPD, TP53I11, PGRMC2, PRKAB2, EPB41, NSD1, MCMBP, FTSJ3, C9orf40, PPP6R1, PEX1, HDAC5, BICD2, MON1B, DOCK11, HNRNPA3, BRD3, TRA2A, NR3C1, DAP, HAUS6, LYST, WDHD1, CROCC, PAGR1, XRCC5, KLHL22, LENG8, HMX2, ARHGAP1, PHRF1, ESS2, HDAC1, PHACTR4, MGA, DUT, CCT6A, COPA, TAOK3, ATP2B4, ZSCAN5A, SPECC1L, CORO7, TLK2, ACAP1, ELL, PA2G4, ASXL2, PRAM1, CD2BP2, TUBA4A, TJP2, OSTF1, FRYL, DEK, PIK3AP1, TP53RK, BRF2, FBXO46, HSPA4, ZNF629, NEK6, CENPA, SMARCA5, PPP1R12A, CLN3, EXOSC7, INPPL1, ZFC3H1, VASP, SEPTIN6, TOP1, DHX8, KIAA0319L, HDAC9, SMC4, FERMT3, PUM1, LTV1, NELFE, ELMO1, CCZ1B, GAPDH, FBXL20, KCTD20, CSNK1D, DENND4A, CDC42EP3, COMT, CTDP1, STAG2, GOLGA4, ATE1, RILPL2, MRGBP, RABL6, ARHGEF18, SRSF1, TASOR, RUVBL2, PRKCB, NUP188, MLF2, NCAPG, RPS17, PDLIM1, DNPH1, PSMD2, SINHCAF, NCAPD3, FBXO4, LILRB2, TOM1, NME1, SSB, C16orf54, SETD2, ALPL, ZNF639, TXLNG, MED19, GEMIN5, NFKB1, TNIK, DCP1A, SCRIB, RPTOR, IQSEC1, IL16, F11R, GLYR1, DKC1, CAVIN2, PAPOLA, DNAJB6, DDX42, LEMD3, ZNF318, ZKSCAN1, PSMB7, DAB2, ATG2B, KIF11, ULK3, TMEM154, STK3, NOP58, TFE3, SHTN1, JMJD1C, GTF3C4, FBXW9, GIT2, WAC, DIDO1, PSD4, ATRX, TAF12, TBC1D1, MICALL2, OSBP, LAT2, EIF2B5, MED13L, IRS2, VIRMA, CCAR1, GLE1, EXOC7, EIF5B, CTSD, PRKAR1A, SAP30L, PHF23, PFKFB3, RSL1D1, ZHX1, PEAK3, BACH1, ZNF592, SNAPC5, OPTN, RALBP1, IKBKG, INCENP, MRI1, TAF6, TET2, CDYL, BAG4, CRTC3, NOLC1, LASP1, FAM117A, PTPRC, BAD, CORO1A, PAK1, EHBP1L1, SPEN, ANKHD1, AIFM1, CDCA3, MYO18A, FBRSL1, MTPN, HNRNPK, SCAF4, CCNL1, EIF4B, SF1, BRD4, BRAF, NOL9, XPO6, WRNIP1, RICTOR, RC3H1, ABI2, SEC22B, SLC35H1, EIF2B1, TICRR, TRMT10A, SARNP, EPC2, MPRIP, ZNF362, TBC1D10B, PPP2R5D, TTC28, SCAMP2, ZC3H6, SH3BP5L, LMNA, TRRAP, CDK16, KCNK12, BRD9, WDR44, EGLN1, MYO1F, CBFB, CBL, PTPN22, ACTB, ARHGEF6, CTNNA1, CENPF, KARS1, BRCA1, PUM2, STRN, ZNF407, ABI1, ARFGAP2, PRR14, TGOLN2, MICAL3, RPS7, MAFK, EEF2K, ARRB1, FGD3, BAG6, FASN, ARMC1, EIF4G2, HIRIP3, CYLD, TBC1D17, WDR24, PI4K2A, SNRNP200, PKN1, H1-5, MAP3K3, THOC2, CPSF7, UCK1, DACH1, MED14, PARP1, RANBP3, CDKN2AIP, ARHGAP35, TCP11L1, NAF1, IFNAR1, ICE1, ALDOA, DNMT1, POU2F1, PCF11, GATAD2B, FADD, SMN1, DYRK1A, NEMF, RAB4B, CCDC86, CC2D1A, SNIP1, CWC22, GRWD1, POLR3E, PABIR1, UTP3, SOWAHD, PHF2, GDI2, HCFC1, UBN1, STMN1, HMGCS1, RSRC2, GSE1, MORC3, ATXN2L, FANCD2, MINK1, SKA3, MYO9B, EDC3, ZEB2, MSL2, TMEM209, RIC1, POLD3, RPS27A, PRPF38A, RBM34, COASY, FGD2, SRPRA, PSTPIP1, GTF3C2, ALG3, NUP205, ZFR, SPNS3, C2CD5, SKIC2, TACC3, MARS1, RAI1, ZNF84, CAMSAP1, ABCC12, UFD1, MAP1A, ARHGAP11A, RAD9A, SELPLG, IRF2BPL, SMARCE1, NAPRT, PDCD4, FN1, ZNF397, PPAN, HOXB6, RBM39, AFF1, DPH2, CNOT2, RCAN1, BMP2K, CCDC9, FLCN, PBDC1, AGAP2, YBX1, SEPTIN7, YTHDC2, AAK1, SCAF8, NDUFV3, GGA3, ZRANB2, CHAF1A, PHKB, FNDC3A, ZC3H13, PPP1R12C, ATP11C, KPNA2, TRIM24, CD2AP, RAD23B, TUBA1C, DBN1, AKAP17A, BCL3, NMT1, TRAP1, STX12, BCL9L, FAF1, MARK3, CREB1, SPAG9, SHARPIN, DHX37, RRM2, DCAF5, ACD, NSFL1C, WASF2, SYAP1, ORC6, PSME3, LYSMD2, CETN2, USP7, ZFYVE19, PNISR, CDK11B, RPLP0, CCNY, STK38L, UMPS, TREX1, RIOK2, TSSC4, RNPC3, ARID1A, TBC1D22B, TMEM131, SLC4A1AP, FAM193A, PCYT1A, TKT, NMNAT1, RRP8, CNOT12, CTPS1, VAMP4, WNK1, NEK7, PDPK1, CDCA8, USP47, PPP2R5C, CCP110, PRKCA, ACACA, USO1, MEN1, MDC1, PPFIA1, NOP56, TBC1D5, TTF1, EML4, H1-10, CGGBP1, PEBP1, LAMTOR1, SUGT1, HOMEZ, OSBPL5, KIF22, ARPC1B, SETD1B, DVL3, YY1AP1, LCOR, AKAP13, CDCA7L, AHSG, TYK2, OSTM1, TUBB4B, WIPI2, CCDC61, AK2, RPL18A, LILRB3, G3BP1, DTNBP1, CHD7, HMGB1, VAT1, NUP88, FKBP5, USP8, HNRNPLL, NASP, PHF3, RSF1, ZNRF2, WDR75, ATXN2, GOLGA5, CPNE3, MATR3, SPG21, DOK1, ARHGAP17, NFIL3, MYO1G, VIM, N4BP1, NUDCD3, RMDN3, SEC24B, XAB2, RUFY1, CTTN, ITGA5, GPALPP1, SHC1, NHERF1, NGDN, DNAJC17, STK32C, ZZEF1, DMAP1, NOSIP, R3HDM1, STIM1, JPT1, TTC1, SIPA1, CCNL2, POLR2A, NBN, HSPB1, IGF2R, UBA1, ERC1, IRF8, UHRF2, MIB2, WWP2, ARHGAP27, KRT13, ZMYM4, MAP2K2, MACF1, SAAL1, CWF19L2, MED12, SF3B1, NUP210, SF3A3, FGR, HDGF, TLN2, MMACHC, DNAJC1, RUNX1, ARID1B, ITGAL, ACTL6A, ZNF609, BRD1, AHNAK, USP24, CBX5, NMD3, BRPF1, ATP13A1, DHX29, GTF2F1, PDE3B, SP100, SGTA, CARHSP1, RABEP2, SNTB2, ZNF579, SHKBP1, MIS18BP1, SLA, PPIP5K2, SMARCA4, SCAF1, SYNRG, PPP6R3, SYMPK, SNX11, RIF1, ARHGEF2, TPD52L2, EEF1G, APIP, MAP1S, H2BC12, CLTC, GPSM1, MORC2, ATP13A3, PHF6, ADD3, USP10, RCOR3, STX6, JUND, ANKRD12, CLK2, SYNE1, EIF2A, CCDC88B, STK4, CLN6, ARFGEF2, TRIM22, ARHGAP30, RBL2, U2AF2, SNX17, CAST, FHOD1, PDS5A, CCDC88A, KTN1, DOCK10, MS4A1, ZC3H11A, SRCAP, NUP107, NUP133, PRP4K, DPF2, PGM2L1, LARP4, PARN, FKBP15, CLASRP, DOCK7, KHSRP, LAS1L, CEP131, PAK4, MAP4K4, TOE1, EHBP1, GTPBP1, MLLT1, HSF1, RIPOR2, NDUFAF3, KIF13B, SRSF9, CEP170, ATP2A2, TMEM192, CARD9, SNAPIN, SRRM2, RPUSD2, PAICS, SUPT16H, CNPY2, LRMDA, STOML2, CHAF1B, PHF12, UBXN1, DTX3L, NADK, CLASP1, WDR55, LBR, LMNB1, INTS12, PLCB2, NUP214, SACK1H, LATS2, TCF3, HTATSF1, EIF3F, MAVS, NOP2, ARAF, CTR9, PPP1R10, SAMD1, MTA1, OIP5, REEP4, WDR70, DHX16, PRKDC, TAPT1, SRGN, KRI1, WDR77, CDC37, TNRC6B, CAPRIN1, LPXN, CBX3, FTH1, NELFA, NCAPH2, CTDSPL2, UIMC1, TRPT1, EVI2B, MVP, PNKP, PLXDC2, HECTD4, MRPS16, ARHGAP15, SLTM, U2SURP, ING5, TMEM40, ITPRID2, SP1, METTL1, MAP2, HYOU1, H1-3, ARHGEF1, COPS7A, GTF2B, HACD3, POLR2M, PSMB10, SLBP, ZBED4, ZNF516, HLA-A, CCR1, RAB7A, MAT2B, NFRKB, HDAC2, SNX15, HPRT1, FCER1G, ASF1A, REPS1, PRRC2A, MAP4, CTTNBP2NL, PRPF31, PWP1, PRDM2, KDM2B, BNIP3L, SMARCAD1, RBM23, YY1, DHX9, XRCC1, TACC1, OSBPL11, PIK3R6, FOXK2, PDS5B, ZC3HAV1, THUMPD1, DGAT1, ELANE, NUFIP2, SASH3, TAB2, ARHGAP25, STARD3NL, CNTROB, IFI16, LYN, PTK2B, MTOR, PLEKHF2, TFPT, HUWE1, ATAD2B, UPF1, LIMA1, CEP128, RXRA, STRN4, SSR1, LPIN2, DCPS, SPG11, EFHD2, CCDC97, REXO1, HDAC4, ATN1, CEBPE, RAB44, RBM7, N4BP2, DDX5, KHDRBS1, PPA2, PAG1, RIC8A, HSPD1, WWC3, DENND4C, KMT2A, LRRFIP1, PCNT, ACIN1, METTL3, MTDH, SIPA1L3, ATM, BCL7B, VRK3, LUC7L2, PWWP2B, MTMR6, MFAP1, VAPA, PNPLA2, TRAPPC12, H3C1, OCIAD1, KPNA3, HARS2, C9orf78, PSMD4, SERBP1, MSL3, ITGA4, PLK4, VDAC2, MCM3, PGM3, MYEF2, IL17RA, DUS3L, MARCKSL1, ITSN1, FOXP1, RIOK1, FUNDC1, MUS81, APEH, FAM53B, RNASEH2C, COL22A1, HSP90AB1, RASA3, SCRN2, LRRC47, CCNH, DDX54, CDC5L, PAXX, YWHAZ, DENND1C, CHAMP1, KDM1A, TOP2B, SRFBP1, MAST2, RRAGC, PGM2, BACC1, NCOA2, FMNL1, PHKA2, STRIP1, NUP50, PTPN6, CENPO, YJU2, BCKDHA, XRCC6, GORASP2, PLEKHO2, CALU, DEPTOR, PITPNM1, PKN2, GOSR1, ARMC10, CASP4, ADD2, RPS6KA4, ZMYM2, BPTF, PLIN3, LSG1, CHD3, PCBP2, FBXL19, FLNA, PLEC, TSLIG2, TXLNB, SUZ12, BOD1L1, L3MBTL2, FUNDC2, RCOR1, PATL1, ZC3H18, UBTF, PLA2G4A, SIGLEC7, MICALL1, SPIN1, H2AX, FAM114A2, SRRM1, ARAP1, SYNJ1, MADD, LRCH4, USP1, ZFY, SQOR, RALGPS2, CSRP1, NIBAN1, RALGAPB, LSP1, INTS3, HDAC7, ZKSCAN8, CIRBP, ARL6IP4, EIF4EBP1, ABCF1, CXorf38, MEF2D, TRA2B, SMG6, UBR5, RASAL3, ANAPC1, PLXNC1, PURB, DOT1L, ZNF335, ANAPC2, POLDIP3, GTF3C1, CBFA2T3, PRPF3, SON, DIP2B, SEC31A, PTPN12, ZFYVE26, RPAP3, FUBP3, PRRC2C, SPINDOC, LARP1, BAZ2A, RAPGEF6, TRIM33, RPS3A, IQGAP2, TCOF1, PDCD5, SIN3A, SPTA1, LCP2, MTMR12, USP34, FNBP1, TMEM11, OSBPL8, NAP1L4, SSRP1, MAD1L1, JUN, CDC23, EXOSC9, NOM1, OTUB1, EIF4G1, LILRB4, PI4KB, SRA1, CHMP2B, MYH9, RAD50, IWS1, BRD8, CCT3, CYBA, RAVER1, TCEA3, NAP1L1, SAFB, RABGAP1L, PNPLA6, KLC1, DDX39B, SBNO1, TRIM25, NIFK, PSEN1, LRCH1, SH3KBP1, ZHX3, SMPD4, WDR33, CIAPIN1, ITGB2, NFATC3, WTAP, PFKP, SF3B2, AKNA, CAMK2A, MICAL1, MDM4, RTN4, WRAP53, GSK3A, TRAPPC9, TNC, DHX34, GRK5, KANSL1, ZCRB1, ZBTB44, TSC2, PLCB3, CHD2, EAF1, ARL6IP6, SNW1, ARK2N, PTPN7, MSL1, MPLKIP, PPP1R9B, CENPC, DBR1, GRK2, MRE11, FIP1L1, TRAFD1, TOMM70, EPS15L1, ROCK1, ACLY, YWHAE, PANK2, PABIR2, LDB1, SLC4A2, MPHOSPH10, TBK1, ERICH1, CLTA, BCL7C, AFF3, NELFB, WDR47, NCOR1, TPR, PXN, DDB2, SSX2IP, ATXN3, CCDC6, PGK1, HNRNPDL, AGTRAP, SLX4, CAT, PIP4P1, LSM14A, WASHC2C, KMT2C, DYNC1LI1, SCAF11, DENND1B, NCOA7, ARID4A, CLK3, GMPS, RNF2, NIBAN2, OTUD4, CCNYL1, MYL5, IMPDH2, TMF1, NOP14, BRD2, BAP1, MPHOSPH6, PAK2, BNIP2, CCDC137, TXLNA, MSN, PURA, HNRNPF, MFF, HMX3, KDM2A, NUDC, RPLP2, EPRS1, IGF2BP1, ADNP, TCF20, NOTCH2, INO80E, GTSE1, MTFR1L, ZC3H15, SMARCC1, RFTN1, MTFR1, CXCR4, NAB2, MAP3K1, TMEM230, USP20, SPAST, MIA2, RNASEH1, RAB3GAP1, PRRG4, CRK, FOXJ3, RING1, KXD1, WDR4, LENG1, ATF7, LARP7, SIRT6, DENND1A, VPS26B, ZMYND8, PRKD2, ATF2, RRBP1, CDV3, PDLIM2, GRIPAP1, RERE, SMARCC2, RELCH, HDGFL2, SRSF10, TADA3, TPRN, SLU7, GTF3C3, NUP35, XRN2, LMO7, PRKRA, ZFP36, HERC2, ZNF521, NOL8, S100A9, PRKAR2A, HSP90AA1, RETREG2, PML, HNRNPA2B1, BSG, PHF10, GPN1, MCM4, CAMKK2, RCSD1, NTHL1, RANBP1, CLINT1, DYNC1H1, ASPSCR1, TRIM41, NEK9, SNTB1, CFL1, TEX264, TCEA1, DPYSL2, NDRG2, PIAS1, SUPT7L, YWHAG, DDX55, TAGLN2, SEC23IP, SAMSN1
Column: 41375_2020_1050_MOESM3_ESM.xlsx-Table_S2-Unnamed_1
Caption: Supplementary Data

Paper: PMC8179851
